Gene lists read by software from the paper's tables and supplementary files (Rummagene). Names were converted to human gene symbols, whatever the organism studied; row order is not kept.

Genes (5): CD14 CD34 NT5E PTPRC THY1
Column: v1.xml-Table_1-Unnamed_0

Paper: PMC3092731
